Paper: PMC11634752 (part 2 of 2)
Gene lists read by software from the paper's tables and supplementary files (Rummagene). Names were converted to human gene symbols, whatever the organism studied; row order is not kept.

Column: Table1.xls-GSE54514_Day_1-Supplementary_Data_Sheet_S1_GSE54514_Day_1
Genes (21): ASAP1, CEP350, CHD9, CREBRF, CYTIP, EIF1B, FTH1, GNG10, KLHL2, MAP3K1, MAP3K8, MARCHF6, MIA2, MORF4L1, NPTN, PRDX3, RAPGEF6, SLC30A7, STARD7, UVSSA, ZFP36

Column: Table2.xls-Gene_list_down-regulated-Supplementary_Data_Sheet_S2_List_of_down-regulated_genes
Genes (732): ABCB1, ABCE1, ABCF1, ABCG1, ABHD14B, ABHD15, ABLIM1, ABTB3, ACSL5, ACSS1, ACVR2A, ADA, ADA2, ADAM28, ADARB1, ADCY9, ADGRE3, ADHFE1, ADRB2, AGAP1, AK1, AKR1B1, AKT1, AKT3, ALDH1A1, ALDH9A1, ALG8, ALMS1, AMPD2, ANK3, ANKRD36B, ANXA6, APBA2, APEX1, APOL3, APRT, ARHGEF18, ARHGEF3, ARL4C, ARRB1, ASCC2, ATF7IP2, ATIC, ATP1A1, ATP2B1, ATP6V0E2, AUTS2, B4GAT1, BACH2, BAG1, BAG3, BANK1, BANP, BBS2, BCL11A, BCL11B, BCL9L, BCOR, BIN1, BIRC3, BLCAP, BLNK, BMS1, BRD2, BRD4, BTN3A1, BTN3A2, BTN3A3, BUB3, BUD23, C12orf57, C2CD2, C6orf136, CABIN1, CACNA2D3, CALHM2, CAMK2D, CAMK4, CAMTA1, CAPN2, CARD11, CARNMT1, CARNS1, CASS4, CBFA2T3, CBX7, CCDC92, CCL5, CCR3, CCR5, CCR6, CCR7, CD160, CD1C, CD2, CD22, CD244, CD247, CD27, CD28, CD3D, CD3E, CD3G, CD4, CD5, CD7, CD79A, CD81, CD84, CD86, CD8A, CD96, CD99, CDC25B, CDC42SE2, CDK4, CHMP7, CHST7, CIITA, CIRBP, CKAP5, CLEC10A, CLEC2D, CLIC5, CLSTN1, CLYBL, CNNM3, COG2, COQ10A, CPA3, CPVL, CRIP1, CRYGS, CSF1R, CST3, CTSO, CTSW, CUTA, CX3CR1, CXCR3, CXCR5, CXCR6, CXXC5, CYB561A3, CYP4V2, DCAF16, DDHD2, DDX18, DDX24, DDX5, DENND11, DENND2D, DET1, DEXI, DGKA, DHRS3, DNAJA3, DNMT1, DNPEP, DOCK10, DOK2, DPEP2, DPP4, DROSHA, DUSP6, DYNLL2, DYRK2, EBF1, ECHDC2, ECHS1, ECI2, EEF2, EEIG1, EHMT2, EIF3B, EIF3F, EIF3L, EIF4B, EIF5B, ELAPOR1, ELMO1, ELP2, ENO2, ENOSF1, ENPP5, ENTPD6, EOMES, EP400, EPHA4, EPHX2, ESYT1, ETS1, EVL, EZR, FAM117B, FAM169A, FAM3C, FASLG, FBL, FBLN5, FBXL16, FBXO21, FBXO32, FBXO7, FCGBP, FCMR, FCRL3, FCRLA, FEZ1, FGFBP2, FGL2, FHIT, FLT3LG, FLVCR1, FMNL3, FNBP1, FNBP4, FOXK1, FOXO1, FTO, FTSJ1, FXN, FXYD5, FYN, GABPB2, GALNT6, GAR1, GARRE1, GATA3, GBP1, GBP4, GBP5, GCN1, GGA2, GIMAP4, GIMAP7, GIT1, GLOD4, GNLY, GNPNAT1, GOLGA8A, GORASP2, GOT2, GPATCH8, GPD1L, GPR174, GPR18, GPR183, GRAMD2B, GSE1, GTF3C2, GZMA, GZMB, GZMH, GZMK, GZMM, HABP4, HCAR3, HDC, HEG1, HIBADH, HINT1, HIP1R, HMGN3, HNRNPA0, HNRNPA1, HPCAL4, HSD17B8, HSH2D, HSP90AB1, HVCN1, HYOU1, IARS1, ICAM2, ICOS, IFIT1, IFIT2, IKBKB, IL10RA, IL12RB1, IL27RA, IL2RB, IL32, IL7R, ILF3, IMP3, IMPDH2, INPP5E, IRF8, ITGA4, ITGB7, ITK, ITM2A, JAK1, KCNA3, KDM1A, KDM2B, KHDC4, KHDRBS1, KIF21A, KIR2DL1, KIR2DS5, KLF12, KLF2, KLRB1, KLRC3, KLRC4, KLRD1, KLRF1, KLRG1, LAS1L, LAT, LAX1, LBH, LCK, LDHB, LDLRAP1, LEF1, LENG8, LEPROTL1, LGALS2, LGR6, LIG1, LIG3, LILRA4, LIMA1, LIX1L, LPAR5, LPXN, LRATD2, LRBA, LRIG1, LRPPRC, LRRC47, LRRN3, LSG1, LTA, LY75, LY86, LY9, LYRM7, MAGED1, MAGEE1, MAGEH1, MAK16, MAL, MAN1C1, MAP3K14, MAP3K4, MAP3K7CL, MAP4K1, MARCHF8, MARCKSL1, MARS2, MCCC1, MCM3, MCUB, MEF2C, MEN1, METTL8, MFHAS1, MFSD6, MIDEAS, MME, MPEG1, MPHOSPH9, MPRIP, MRPS2, MRPS30, MRPS6, MS4A1, MS4A7, MTR, MTX3, MX1, MYC, MYCBP2, MYCL, MYOM2, NAA25, NAAA, NAT10, NBPF1, NCBP2, NCOA5, NCOR2, NCR3, NDRG2, NEIL2, NELL2, NHS, NIBAN3, NKX3-1, NLRC3, NMT2, NOB1, NOG, NOL6, NONO, NOP2, NPAT, NPIPA1, NR1D2, NR3C2, NRROS, NSG1, NSMCE3, NUB1, NUCKS1, NUCLEOLIN, NUP205, NUP43, NUP62, NUP93, OAS2, OAS3, ODC1, OGFOD1, OSBPL3, OSBPL5, OXCT1, OXNAD1, P2RX5, P2RY10, P2RY8, PAQR8, PARP1, PARP14, PARP16, PATZ1, PBX4, PCED1A, PCED1B, PCNT, PCSK5, PCSK7, PCYOX1L, PDE4B, PDGFD, PEA15, PEBP1, PELP1, PFAS, PFKP, PHC1, PID1, PIK3C2B, PITPNA, PJA1, PKIA, PLA2G7, PLAAT4, PLBD2, PLCG1, PLEKHA1, PLEKHB1, PLEKHF1, PLEKHO1, PLXDC1, POFUT4, POGK, POLA1, POLRMT, PPM1K, PPP1R13B, PPP1R16B, PPP1R9B, PPP3CC, PPRC1, PPTC7, PRAG1, PRF1, PRKACB, PRKCH, PRKCQ, PRKD2, PRKDC, PRKX, PRMT2IP, PRPF19, PRPF6, PRPF8, PRR5L, PRSS33, PSMB9, PTBP1, PTGDR, PTGDR2, PTMA, PTPN4, PTPRCAP, PURA, PUS7, PVRIG, PYGO2, PYHIN1, RAB11FIP1, RAB37, RAB40B, RALGDS, RASA3, RASGRP1, RASSF1, RBBP7, RBM4, RBM43, RBM4B, RCAN3, RCC2, RDH13, RFX5, RFX7, RIGI, RIOX1, RMDN3, RNASEH1, RNASEH2B, RNF125, RNF220, RNMT, RNPS1, RORA, RPA1, RPAIN, RPL10A, RPL14, RPL18, RPL19, RPL3, RPRD2, RPS16, RPS24, RPS4X, RPUSD2, RRAS2, RRN3, RRP15, RRS1, RSAD1, RTL6, RTN1, RUNX3, RUVBL1, S1PR1, SACS, SAMD4A, SATB1, SAV1, SBK1, SCFD2, SCML4, SCRN1, SDAD1, SEC14L1, SEH1L, SEMA4D, SEPTIN11, SEPTIN6, SERINC5, SETBP1, SF3A3, SF3B3, SFMBT2, SGK1, SH2D1A, SH2D1B, SH2D2A, SHQ1, SIDT1, SIGIRR, SIK1, SIN3A, SIPA1L3, SIRPG, SIT1, SKAP1, SLAIN1, SLAMF1, SLAMF6, SLC16A10, SLC20A1, SLC25A36, SLC25A38, SLC25A39, SLC25A45, SLC2A4RG, SLC38A1, SLC39A10, SLC41A1, SLC46A2, SLFN5, SMAD7, SMARCAD1, SMYD2, SNCA, SNU13, SOCS2, SON, SP140, SPIB, SPOCK2, SPTAN1, SRPRB, SRSF5, SSBP3, SSBP4, SSRP1, ST3GAL5, ST6GAL1, STAT4, STIM2, STK39, STRADB, STRBP, SULF2, SUN2, SYTL2, TAF15, TAGAP, TAPBPL, TARBP1, TARS3, TBC1D4, TBC1D9, TBX21, TC2N, TCEA3, TCERG1, TCF20, TCF7, TCL1A, TCTN3, TENT4A, TGFBI, TGFBR3, TGIF1, TGIF2, TGM3, THEMIS, THOC1, THUMPD1, TIAM1, TIGIT, TIPE1, TKTL1, TLE5, TLR7, TMC6, TMC8, TMEM109, TMEM116, TMEM14A, TMEM204, TMEM263, TMEM267, TMEM268, TNFRSF25, TNIK, TOMM20, TOX, TP53, TPD52, TRANK1, TRAT1, TRIB2, TRIM14, TRIM32, TRIT1, TRRAP, TSHZ1, TSPAN18, TSPAN5, TTC16, TTC19, TTC27, TTC39B, TTC39C, TTYH2, TUBGCP5, TULP4, TXK, UBASH3A, UBE2E2, UBE2G2, UBE2L6, UBE2Q2, UBTF, UCP2, UNG, USP10, USP11, USP13, UTP4, UXS1, VIPR1, VPREB3, VPS13C, VPS51, VWCE, WDR54, WDR82, WHAMM, XAF1, XYLT1, ZAP70, ZBTB25, ZBTB39, ZBTB4, ZCCHC2, ZFP64, ZHX2, ZNF121, ZNF202, ZNF256, ZNF266, ZNF275, ZNF286A, ZNF30, ZNF320, ZNF329, ZNF331, ZNF337, ZNF385A, ZNF395, ZNF540, ZNF548, ZNF559, ZNF600, ZNF827, ZNF831, ZNHIT6, ZXDA

Column: Table2.xls-Gene_list_up-regulated-Supplementary_Data_Sheet_S2_List_of_up-regulated_genes
Genes (886): ABHD13, ABHD5, ACER3, ACOT13, ACP3, ACSL1, ACSL3, ACTR10, ACTR1A, ACVR1B, ADAM9, ADAMTS3, ADGRE1, ADGRG3, ADM, AGFG1, AGTPBP1, AGTRAP, AIG1, AIM2, AKAP19, ALG14, ALOX5AP, ALPL, ANAPC15, ANKRD22, ANKRD55, ANKRD9, ANKS1A, ANO10, ANXA1, ANXA3, APH1B, APMAP, APOBEC3B, AQP10, AQP9, ARB2A, ARF4, ARG1, ARHGAP24, ARL11, ARL4A, ARL6IP6, ARLN, ARPC3, ARPC5, ARRDC4, ASAH1, ASPH, ASPM, ATL3, ATP11B, ATP13A3, ATP2C2, ATP5F1C, ATP5ME, ATP5MG, ATP5MJ, ATP5MK, ATP5PB, ATP5PF, ATP6V0E1, ATP6V1C1, ATP6V1D, ATP6V1E1, ATP8B4, ATP9A, AURKA, AZI2, B3GNT2, B3GNT5, B3GNT8, B4GALT4, B4GALT5, BAMBI, BASP1, BATF, BAZ1A, BCAP29, BCAT1, BCL2A1, BCL6, BEX1, BIK, BLM, BLOC1S1, BLOC1S2, BMX, BNIP2, BPGM, BST1, BTBD10, BUB1, BUB1B, C11orf71, C1D, C1GALT1C1, C1QA, C1QB, C1QC, C1RL, C1orf162, C2orf69, C2orf76, C3AR1, C9orf72, CA4, CAB39, CAMP, CAPG, CAPZA1, CARD16, CARD6, CASP4, CASP5, CCDC126, CCNA1, CCNA2, CCNB1, CCNB2, CCPG1, CD163, CD177, CD24, CD55, CD58, CD59, CD82, CDA, CDADC1, CDC20, CDC45, CDC50A, CDH26, CDK1, CDK14, CDK5RAP2, CDKN2C, CDKN2D, CDKN3, CEACAM1, CEACAM21, CEACAM4, CEACAM6, CEACAM8, CEBPA, CEBPD, CEBPE, CENPE, CENPW, CEP55, CERT1, CETN2, CGAS, CHCHD1, CHIC2, CHMP5, CHPT1, CHST13, CHUK, CISD2, CKAP4, CKLF, CKS1B, CKS2, CLEC12A, CLEC1B, CLEC4A, CLEC4D, CLEC4E, CLEC5A, CLIC1, CLIC2, CLIC4, CMTM2, CNEP1R1, CNIH4, COL17A1, COMMD8, COPS5, COQ2, CORO2A, COX7A2, COX7B, COXFA4, CPD, CPEB4, CPNE3, CR1, CREG1, CRISP3, CRLS1, CSF2RA, CSGALNACT2, CST7, CSTA, CTNNAL1, CTSA, CTSD, CTSG, CTSL, CUTC, CYB5R4, CYBA, CYBRD1, CYP19A1, CYSTM1, CYYR1, DAAM2, DACH1, DBI, DCP2, DCPH1, DDAH2, DDIAS, DEF8, DEFA4, DERA, DERL2, DGAT2, DHFR, DHRS13, DHRS7B, DHRS9, DLC1, DLD, DLGAP5, DNAAF11, DNAJA2, DNAJC15, DNASE1L1, DNTTIP1, DOK3, DPH3, DPM1, DPY19L3, DPY30, DRAM1, DSC2, DYNLT1, DYNLT5, DYSF, EBLN2, ECHDC3, ECT2, EDEM2, EIF1AY, ELANE, ELMOD2, ELOC, EMC2, EMILIN2, ENTPD1, ENTPD7, ENY2, EPAS1, ERI1, ERLIN1, ERO1A, ETF1, ETFA, ETS2, EVI2A, EXOC6, EXOSC4, EXT1, F5, F8, FAM110B, FAM20A, FAR1, FBXL5, FBXO30, FBXO6, FBXO9, FCAR, FCER1G, FCGR1A, FEM1C, FES, FGD4, FGF13, FGR, FHIP1B, FHL2, FIG4, FKBP15, FKBP5, FLOT1, FLOT2, FNDC3A, FOLR3, FOXN2, FPGT, FPR1, FPR2, G0S2, GABARAPL2, GADD45A, GALNT14, GALNT2, GALNT3, GAPDH, GAS7, GASK1B, GBE1, GCA, GCLM, GET1, GGH, GJB6, GK, GLA, GLRX, GLRX2, GLT1D1, GM2A, GMFB, GMFG, GMNN, GNA15, GNAI3, GNG5, GNS, GOLGA1, GPAT3, GPBP1L1, GPCPD1, GPER1, GPN3, GPR160, GPR84, GRAMD1A, GRB10, GSKIP, GSR, GSTO1, GYG1, H1-6, H2AC17, H2AZ1, H2BC12, H2BC21, H2BC5, H2BC9, H3C8, H4C11, H4C4, H4C8, HAT1, HBS1L, HEBP2, HGF, HHEX, HIGD1A, HJURP, HK3, HMGB2, HMGB3, HMMR, HOMER3, HP, HPGD, HPSE, HTATIP2, IDH1, IDI1, IDNK, IER3, IFITM1, IFNGR1, IGFBP7, IL10, IL10RB, IL18, IL18R1, IL18RAP, IL1R1, IL1R2, IL1RN, IL4R, IMPA2, INSC, IRAG1, IRAK3, IRAK4, ISCA1, ITGA2B, ITGA7, ITPKC, JAK2, JDP2, JUNB, KBTBD6, KBTBD7, KCNE1, KCNE3, KCNJ2, KCTD21, KGD4, KIF11, KIF14, KIF1B, KIF20A, KIF4A, KLF5, KLF7, KMT5A, KREMEN1, LACTB, LAIR1, LAMTOR1, LAMTOR3, LAMTOR5, LBR, LCN2, LDHA, LGALS1, LHFPL2, LILRA3, LILRA5, LILRA6, LILRB3, LIN7A, LNPK, LPCAT2, LPGAT1, LRG1, LRPAP1, LRRFIP2, LRRN1, LSM1, LTB4R, LTF, LY96, LYPLA1, LYRM1, MAB21L3, MACIR, MAD2L2, MAFG, MAN1A1, MANSC1, MAOA, MAP1LC3B, MAP3K20, MAPK1, MAPK14, MAPK6, MAPRE1, MARCO, MCEMP1, MCTP1, MCTP2, MCU, MEF2A, MEGF9, MERTK, METTL22, METTL9, MFAP3, MFF, MFSD1, MGAM, MGST1, MGST2, MICAL1, MICU1, MILR1, MKNK1, MLKL, MMADHC, MMP8, MMP9, MMRN1, MPC2, MPO, MPP7, MR1, MRPL13, MRPL22, MRPL33, MRPL36, MRPL47, MRPL51, MS4A3, MS4A4A, MS4A6A, MSL3, MSMO1, MSRA, MSRB1, MSRB2, MTARC1, MTF1, MTHFD2, MTX1, MXD3, MYL12B, MYL6, MYL6B, MYL9, NAA38, NABP1, NAIP, NAMPT, NANS, NARF, NAT1, NCAPG, NCF4, NDC80, NDST2, NDUFA1, NDUFAF1, NDUFB3, NECAB1, NEDD4, NEDD4L, NEK2, NFE2, NFIL3, NFKBIA, NFU1, NIPSNAP3A, NLRC4, NLRP12, NME1, NME8, NMI, NOP10, NPL, NQO2, NRN1, NUCB2, NUDT16, NUP214, NUP58, NUSAP1, NXT2, OAT, OLAH, OLFM4, OLR1, OPLAH, ORM1, ORMDL2, OSBPL9, OSCAR, OSTF1, OTULINL, P2RX1, PADI2, PAG1, PAM, PAPSS1, PCLAF, PCMT1, PCOLCE2, PCYT1A, PDCD10, PDE6H, PDGFC, PDSS1, PDZD8, PECR, PFKFB3, PGK1, PGLYRP1, PGM1, PGM2, PGS1, PHC2, PHF21A, PHTF1, PIK3AP1, PIK3CB, PIP4P2, PIWIL4, PKM, PLA2G4A, PLAC8, PLBD1, PLGRKT, PLIN3, PLOD2, PLP2, PLSCR1, PLXNC1, PNPLA1, POC1B, POLE4, POMP, POR, PPBP, PPM1M, PPP1R12A, PPP1R3D, PPP4R2, PRC1, PRDX4, PRKCD, PRL, PROK2, PROS1, PRTN3, PSMA4, PSMB3, PSMC6, PSMD12, PSMD4, PSTPIP2, PTEN, PTGR1, PTPN22, PTTG1, PXK, PXYLP1, PYGL, QPCT, QSOX1, QTGAL, QTMAN, RAB10, RAB13, RAB18, RAB1A, RAB20, RAB27A, RAB31, RAB32, RAB8B, RABAC1, RAE1, RALB, RALGAPA2, RANBP9, RAP1GAP, RAP2C, RB1, RBBP8, RBPJ, RBX1, REEP5, RETN, RFLNB, RGL4, RGS18, RHAG, RHOT1, RIPOR3, RIT1, RLIM, RMDN1, RMI1, RNASE1, RNASE2, RNASE3, RNF11, RNF141, RNF144B, RNF146, RNF217, RNF7, ROCK1, ROGDI, ROMO1, ROPN1L, RP2, RPL22L1, RPL26L1, RPS27L, RRAGD, RRM2, RSBN1, RSPH9, RTCA, RTN4, S100A12, S100A6, S100A8, S100A9, S100P, SAMSN1, SAP30L, SAR1B, SARNP, SCFD1, SCPEP1, SDF2, SDHAF3, SEC24A, SEC61G, SELENOF, SELENOT, SELP, SEMA4A, SEPHS2, SERPINB1, SERPINB10, SERPINB2, SESTD1, SFXN1, SGMS2, SGO2, SGTB, SH3GLB1, SHKBP1, SHOC1, SIAH2, SIGLEC5, SIGLEC9, SIPA1L2, SIRPA, SIRPD, SLA, SLC16A5, SLC22A15, SLC22A16, SLC22A4, SLC25A40, SLC26A8, SLC2A3, SLC35A1, SLC35A5, SLC35B3, SLC37A3, SLC38A2, SLC40A1, SLC49A4, SLC51A, SLC68A1, SLC8A1, SLC9A8, SLC9D1, SLCO4A1, SLFN12, SLIRP, SLPI, SMARCD3, SMIM3, SNRPG, SNX14, SNX3, SOCS3, SORT1, SPC25, SPI1, SPPL2A, SPTLC2, SPTSSA, SQOR, SRA1, SRGN, SRP19, SRPK1, ST3GAL6, ST6GALNAC3, STIMATE, STK17B, STK3, STOM, STX3, STXBP3, STXBP5, SUB1, SUCNR1, SULT1B1, SYCP2, TAF12, TBCA, TCAIM, TCN1, TDRD9, TEX2, TGFB1I1, THOC7, TIFA, TIMM8B, TIMP1, TIMP2, TIPARP, TIPE3, TK2, TLCD4, TLR1, TLR2, TLR4, TLR5, TLR8, TM6SF1, TMEM120A, TMEM165, TMEM167A, TMEM169, TMEM185B, TMEM208, TMEM256, TMEM260, TMEM33, TMEM45A, TMEM59, TMLHE, TMT1B, TMX1, TNFAIP6, TNFSF10, TOP2A, TOR4A, TP53I3, TPK1, TPST1, TPST2, TPX2, TRAPPC5, TREML1, TRIB1, TRIP4, TROAP, TRPS1, TSHZ3, TSLIG1, TSPAN2, TSPO, TTC32, TTK, TWF1, TXN, TXNDC17, TYMS, UBA3, UBE2C, UBE2D1, UBE2F, UBE2J1, UBL5, UFD1, UGCG, UGP2, UHRF1, UPB1, UPP1, UQCR11, UQCRQ, USB1, USP32, VAMP5, VAMP7, VAPA, VAV3, VCPKMT, VEGFA, VIM, VMP1, VNN1, VNN2, VPS25, VPS54, VPS9D1, VSIG4, VSTM1, WASHC3, WBP4, WDFY3, WFDC1, WIPI1, WSB1, XK, YIPF1, YIPF4, YIPF6, ZBED11, ZDHHC19, ZDHHC20, ZDHHC3, ZKSCAN7, ZMPSTE24, ZNF230, ZNF354A, ZNF366, ZNF438, ZNF516, ZNF608, ZNHIT1, ZWINT
